Source: Rummagene, which extracts columns of genes from supplementary tables. Genes are given as human symbols even where the study used another organism, and not in the table's order.

Genes (33): PIP5K1B, REM1, IQGAP1, ITGB1, ADAP1, CTTN, CTNNB1, ADD1, MARK2, CFL1, HAX1, OCLN, ITGB4, LIMK2, VASP, PXN, CIB1, GIT1, CORO1B, PREX1, LCP1, DLC1, CHN2, PAK4, TAGLN, MIIP, PLCB3, CDH2, PTPRA, SDC4, RASGRP3, ITGB2, PLD2
Column: cells-09-02128.nxml--Gene
Caption: on other aspects of the actin cytoskeleton and of cell adhesion (see examples in **Table 1**)  nPKCs and PKD substrates related to the cytoskeleton and adhesive structuresCytoskeletonADD1ARHGAP3Arhgef15CENTA1CFL1CORO1BCTTNDLC1GIT1HAX1IQGAP1LCP1LIMK2MYPC3MARK2MIIPPAK4PIP5K1BPLCB3PLD2Plekhg5PPP1R14A,BPREX1PRKDRASGRP3REM1RhotekinSrcSHH3TAGLNVASPCell–Cell and Cell–Matrix AdhesionCDH2CIB1CTNNB1ITGB1ITGB2ITGB4PTPRAPXNSDC4Tight JunctionsOCLNTjp1,2

Paper: PMC7563481
